Paper: PMC3411418
Gene lists read by software from the paper's tables and supplementary files (Rummagene). Names were converted to human gene symbols, whatever the organism studied; row order is not kept.

Column: 1471-2164-13-146-S1.xlsx-DE-group-e-t
Caption: lists of genes with regulated expression in more than one or all experiments (Table **1**)  Additional file 1The lists of genes with regulated expression in more than one or all experiments of the meta-analysis DE-group  Click here for file
Genes (76): NTAN1, ZNF292, EIF2AK3, ZP3, PNPLA2, RC3H1, RAB7A, DLGAP1, CENPE, IL21R, ZNF276, IL12RB2, IP6K3, PTPN4, TBC1D24, MYOF, SNX30, BCL7A, MITD1, MARK3, DNAJC5, LASP1, FABP3, RCN2, CCDC148, PALLD, SLC40A1, SUN1, HCN2, DDX24, GET1, NAPEPLD, NDC1, EIF3I, VPS25, DNAJB5, TAT, PFKP, CRYAA, ZZZ3, ARMC7, GDF2, FMNL1, WDR47, RABGAP1L, ASAP2, VMO1, NDUFB3, CD74, MAP2K4, SLC38A1, HELLS, PLG, NEIL2, CLSTN3, ADA, VSIG1, APBB1IP, KIF11, EPGN, TBX15, LCP2, LAMB4, PTN, PLIN1, FMN1, DHRS7, ACSL4, LRWD1, CD44, EWSR1, UTP11, TXK, EXOSC9, RARRES1, RABGAP1

Column: 1471-2164-13-146-S1.xlsx-DE-group-t-e
Genes (332): PFDN1, SLC2A10, NASP, RAB9A, STXBP5L, RHOF, SEC61A2, MYOT, TATDN3, ABCE1, TOPBP1, MYOM3, FAR1, ADCY2, RNMT, TBC1D13, SSTR3, BMP3, SNCA, SLC4A7, COL26A1, DNAAF11, WDR36, ZBTB16, ATP13A3, THRA, GNB1L, ARHGAP28, SLC35A3, BLTP3A, IL10, SLCO4A1, LRPPRC, GLI3, DIRAS2, BTBD1, DUSP29, CLVS1, PDE7B, MYPN, PHKG1, GULP1, COL11A1, ITGA4, KIRREL3, ALDOB, BARD1, CHN1, SERHL2, MCM3AP, PTPN6, UBQLN1, RHBDF1, RFC2, D2HGDH, NXN, ANKRD12, CREBL2, FBXO2, PRPF19, CREB3L2, ZNF516, TRAPPC9, TMEM63A, SPATA18, MET, MTIF2, APOBEC2, DEUP1, MGAT5B, CDC27, ANKDD1A, WARS2, NLGN1, NOL8, SH3PXD2B, MANBAL, POLA1, ALG3, THAP1, FASTKD3, PDE6B, PAOX, EDNRB, SLC9A9, DMGDH, TENM4, LHCGR, PDK1, LCOR, KLHL42, PENK, PRKAG3, PXDNL, SHROOM3, RPS15, ANXA1, NSMCE1, ATN1, POMK, PTH, ATF4, CCDC59, INHBA, ITGA11, GLRB, PLPPR4, CXADR, GUSB, SETD7, SYAP1, FSTL5, ZDHHC8, FANCE, RSL1D1, RCBTB2, PAX6, NPY5R, SYCP2, CCDC66, SURF6, GTF2F2, TMEM65, GTPBP1, KIAA1143, PTER, EDN1, PTPN11, APEH, TEX264, PACSIN1, NUDC, SLC2A3, CEP70, EOMES, DDX54, PRICKLE1, ANKRD50, EHMT1, GORASP1, MPHOSPH10, CCNL2, CLYBL, RNF25, LRRC8C, MTBP, SLC6A2, SNX10, SNTB1, ALKBH2, TKT, HDHD5, GRK5, LYRM2, HBG2, KLHL15, HOXB8, SNAP29, TRERF1, TECTB, KCTD7, RPL9, VPS26C, CAMKK2, SPATA20, BATF3, GON4L, GNAT3, REV3L, NODAL, FBXO34, RIMS2, LIG4, PFKM, CLUL1, ARHGAP22, TGFBI, LMNB2, LY6E, IL1RAPL2, CENPP, GNPTAB, FAM76A, ZFYVE21, DIXDC1, NANP, CCNA2, CHL1, XPO4, PLA2G1B, ETS1, NSA2, RAB5C, HAPLN1, FTH1, CENPO, SMARCAD1, KCNA5, KLHL1, TOR3A, KLHL22, PSCA, DCXR, IQCB1, GLI1, ALDH1A2, SSR3, ASH2L, PAFAH1B2, ATP5F1C, MECOM, RUBCN, PSEN1, UNG, RPL14, PRKN, SPECC1, GRPEL2, ZNF385C, EPYC, DCX, CTNNA2, PTPA, POMC, TMEM88, SERPINB12, SLC15A1, ARMC9, ASF1A, TTC21B, SLC37A1, TSPAN15, NDST4, CENPC, ENOX1, FAM20C, BTBD10, PEX11A, ITGBL1, CCNJ, LECT2, RCN1, TFCP2, LSG1, RGS17, TMEM170B, MYT1, MTMR6, ADAM9, UNK, LGTN, PHYHD1, RRP15, ANGPTL1, NEUROD6, FIGN, HOXA4, LRIG3, CWC15, SOX6, PHF13, SYT4, PIK3CG, YWHAE, MAB21L1, NDUFB6, TMEM132E, CASKIN2, GDNF, PIK3R4, PPP1R2, ARID4A, DEF6, PTHLH, METTL15, PPP1R16B, ATP6V0B, CCDC146, MSMO1, CACNG1, SEMA5A, ADSS2, KLHL12, MRPL1, TRIM42, FKRP, SRC, SKP2, DAD1, COL9A1, TLR5, MRPS11, HFM1, ATP5PF, TSPAN4, SLC38A2, COCH, EDC3, SMOC2, NUP93, UNC13C, LYSMD2, CALB1, ZBTB11, SLC31A1, NKX2-5, TPRA1, EXO1, DNAJB11, PTPRA, DUSP1, UTS2, GSDMA, TXNDC15, PLXDC1, PARP6, ITGB3, RANGAP1, SLC4A3, ADORA3, CD9, NR5A1, RNF207, IDH3A, ADCY9, IFT88, RORA, GPA33, DYNLRB2, CAND1, CCAR1, KLHL29

Column: 1471-2164-13-146-S1.xlsx-IDD-group-e
Genes (81): EIF3L, GTPBP10, HDDC2, VMO1, PAN2, DIS3, SMTN, TNMD, EIF6, PARN, GLE1, RPL7L1, SYT16, GIT2, ADAT2, ANGPTL2, WSCD1, SLITRK1, MAN2C1, TSKU, PDZRN3, ACO1, MCCC2, UBAC2, SLC35A5, TMEM184C, CCDC14, RNF14, HIP1, CNTNAP5, LSM6, TRIM14, B3GALNT2, MC2R, BIRC7, NR1H4, NUP54, CDR2L, ELP6, GABRB2, GABRA1, DEPDC7, BUB1B, PDK3, SLC30A5, COQ10B, MARF1, SEMA5B, ELF3, STK32A, ARSA, NXT2, NRCAM, APOB, P2RX1, BCAS1, GPR22, COBL, PNO1, CD82, KLHDC7A, NPFFR2, CD74, ZFPM1, MPP4, MSI2, EPGN, DDX1, ACAN, TXLNB, NANS, SLC35F3, HSF2, XKR6, RNF17, TXNL1, APOD, GPR176, SLC18A1, PRLR, CENPT

Column: 1471-2164-13-146-S1.xlsx-IDD-group-t
Genes (350): WDSUB1, CHMP4C, DCX, MCCC2, MRPS35, MTIF2, GABRB2, PSMB2, TSEN15, SYS1, MYLK, ARSA, TJP2, GLE1, RPL14, UNG, BARD1, PAN2, THAP1, GLI2, PNO1, NANS, SLC18A1, MAP3K14, PEX1, WSCD1, WDR36, COL11A1, PDK3, TSPAN4, MECOM, SAMD9L, SLC25A36, OSBPL1A, TMEM184C, PDZRN3, SUCLG1, RNF25, CREBL2, GUSB, ALKBH2, MMUT, IFT88, SLC25A21, MTRF1, AMDHD2, GPR176, PTCD1, PRELID1, LARP1B, ETS1, CSNK1G1, WDR59, LMO7, TXLNB, WDR91, DIPK1B, WDR3, TMEM65, SLC30A5, GPR22, BTBD10, NLGN1, ARSI, BMP3, NEFH, NDST4, CBFA2T2, ELP6, TMEM88, P2RX1, KLHL41, HOXA6, CTNNA2, FOXF1, B3GALNT2, DAZAP1, TPPP2, DNMBP, SCGN, CTHRC1, MTAP, UBE2F, CAMKK2, NEFM, CREB3L2, STK32A, PLCH2, RRP15, MRPS5, POLR3A, SMYD1, CLVS1, TATDN3, IQCB1, GAL, SEMA5B, APEH, TRPC4AP, HAS2, EPYC, SLCO4A1, FUT7, ACAN, FILIP1, HSPBAP1, MC2R, CIRBP, GRIK1, RNF14, PRLR, ATG4B, SLC26A2, HAT1, IMMT, ERLIN1, QTMAN, AFAP1L1, NANP, TSKU, NOL8, NXT2, RPS27A, ARPC3, DEPDC7, PFDN1, CSTF3, FZD4, RPL22L1, OBSCN, CBX4, PCSK2, YIPF4, MMACHC, CCDC59, TMEM132E, NHSL1, TMEM131L, DDX1, CCDC66, AQR, SLC7A5, ENPP1, LSM6, SSR3, CCDC14, TAF13, RBBP7, GABRA1, GPATCH8, DNAJB11, APOB, BRD2, LIG4, PAOX, ZBTB16, PACSIN1, PARN, MOV10, CD82, RUBCN, PCP4, COG7, RHOF, LAMA4, ZFPM1, RIMS2, RAF1, CNTNAP5, IDH3A, EHF, BTBD2, DSG2, NR1H4, MYO5A, SLC6A2, KHDRBS2, IGSF11, SEMA3G, ACSL5, IL1RAPL2, RFC2, HSF2, SGPP2, NOS2, TSPAN7, ANGPTL1, TCERG1L, MAPKAP1, PLEKHG1, KLHL1, INTS11, METTL6, KLHL12, SRM, PARD3, DPP9, PENK, DPH3, SLC6A11, GIT2, UBE2I, NGB, OFD1, OPRL1, SYT4, TSPAN15, PXDNL, ANXA1, FAM76A, MEOX2, CLCN7, TOPBP1, TMEM120B, NPFFR2, GTPBP10, MARCKSL1, LRP8, UBAC1, B3GALT2, GPA33, SLC31A1, LRIG3, COLGALT2, FANCE, HOXA4, SATB2, SEC61A2, FRS3, MSI2, LSG1, KRR1, TRIM14, CXCR4, NHS, ATP5F1C, TPMT, NUP54, RMND5A, SLC35F3, WDR81, MAB21L1, MYO9A, ARIH2, CALB1, NCKIPSD, FAM20C, SLC35A5, EMC2, SHROOM3, SURF6, ITGBL1, MYT1, CBLL1, CD9, TMEM63B, SNX22, WBP11, CACNA1D, KCTD7, ADCY9, SNCA, GON4L, LYSMD2, WDR25, PIGP, CDR2L, PPM1A, TMEFF2, GSDMA, FABP7, MAN2C1, RCBTB1, DNAJA2, NUCLEOLIN, ABCB11, SLITRK1, TBC1D14, INHBA, ZNF407, ELF3, GLRB, GRM7, TCFL5, LGR5, UBFD1, PTPA, AP3S1, PCDH19, POFUT4, KLHL29, ZNF277, PSEN2, TRIM59, MED15, CIAPIN1, DEF6, RAB3GAP2, EIF3L, PLOD1, DEDD, ZNF384, TNMD, TARDBP, ACSL6, SPATA20, BMP4, ATP5PF, EBF3, FGFBP2, KLHL15, CORO2A, ANGPTL2, FECH, NUP58, MPP4, SCD5, CHID1, YWHAE, UBAC2, TAF4, CSTB, TLR5, CAPZA2, PSEN1, KLHDC7A, BEND5, BCAS1, NEK7, HIP1, RNF214, ANKRD31, IL33R, KLF11, SRC, CNOT9, NFASC, KANK4, ARL6IP4, SUSD2, DCAF5, TAGLN3, TMEM41A, PHF13, GLI3, OGA, UROD, HMMR, SHF, MTMR8

Column: 1471-2164-13-146-S1.xlsx-IDD-group-et
Genes (59): RNF14, PDZRN3, MC2R, EIF3L, GABRB2, LSM6, PDK3, NXT2, SEMA5B, GPR176, NANS, MPP4, NR1H4, CCDC14, ZFPM1, MSI2, APOB, ELF3, ELP6, NUP54, SLC30A5, GABRA1, CDR2L, SLITRK1, GIT2, TXLNB, PARN, ANGPTL2, PRLR, B3GALNT2, MCCC2, SLC35F3, WSCD1, ACAN, TRIM14, ARSA, GLE1, DDX1, KLHDC7A, HSF2, P2RX1, PAN2, CD82, SLC18A1, HIP1, DEPDC7, CNTNAP5, TMEM184C, SLC35A5, TNMD, TSKU, UBAC2, GTPBP10, STK32A, PNO1, BCAS1, NPFFR2, GPR22, MAN2C1

Column: 1471-2164-13-146-S1.xlsx-IDD-group-e-t
Genes (22): CENPT, COQ10B, NRCAM, VMO1, DIS3, COBL, CD74, RNF17, ACO1, HDDC2, TXNL1, SYT16, EIF6, EPGN, BUB1B, SMTN, ADAT2, APOD, RPL7L1, XKR6, BIRC7, MARF1

Column: 1471-2164-13-146-S1.xlsx-IDD-group-t-e
Genes (291): DNAJB11, RCBTB1, GLI2, MAB21L1, WDR91, TPMT, FAM20C, SCD5, NUP58, SCGN, MECOM, ARIH2, TMEM65, MYLK, SGPP2, BTBD2, ACSL5, TRIM59, SNCA, NEK7, CSTB, FABP7, NCKIPSD, IFT88, WDR3, ADCY9, KLF11, SLC25A36, B3GALT2, LARP1B, IDH3A, CLCN7, MTMR8, FANCE, PIGP, ETS1, PCSK2, OPRL1, GUSB, RPS27A, RIMS2, PACSIN1, MTIF2, CALB1, MAP3K14, CNOT9, DEDD, RHOF, TAF4, KLHL15, GRIK1, RAB3GAP2, ZBTB16, RMND5A, CIRBP, SLC6A11, ATG4B, FZD4, PEX1, METTL6, SRM, LYSMD2, MMACHC, MYO9A, WBP11, BTBD10, TCERG1L, TCFL5, CREBL2, PTPA, TMEFF2, OGA, TATDN3, CORO2A, INHBA, SPATA20, TMEM132E, AQR, PENK, ATP5PF, SLC6A2, CXCR4, WDR36, TSPAN4, BEND5, COLGALT2, CACNA1D, GLRB, MED15, SYS1, HSPBAP1, TMEM120B, TARDBP, MRPS35, CLVS1, DCX, UROD, PLEKHG1, MYT1, SLC31A1, EMC2, COL11A1, ATP5F1C, NUCLEOLIN, LMO7, CTHRC1, RFC2, FILIP1, DPH3, PXDNL, SLC25A21, OSBPL1A, KLHL1, TMEM88, EBF3, MTRF1, EPYC, TOPBP1, RPL14, PPM1A, THAP1, YWHAE, LSG1, HOXA4, GPATCH8, PCDH19, KLHL29, PSMB2, BARD1, GPA33, SSR3, MTAP, PHF13, PTCD1, DNAJA2, FRS3, KLHL12, OFD1, GLI3, RUBCN, MYO5A, LRIG3, FOXF1, FECH, KCTD7, CBX4, SRC, SUCLG1, CSNK1G1, DCAF5, MOV10, RBBP7, LIG4, BMP4, IQCB1, INTS11, IL1RAPL2, TMEM41A, CAPZA2, PCP4, APEH, UBE2F, ZNF384, PFDN1, ITGBL1, RNF25, TPPP2, NGB, BRD2, NEFM, PLCH2, MRPS5, SHF, OBSCN, SLC26A2, MMUT, GAL, RPL22L1, MAPKAP1, AMDHD2, SEMA3G, CD9, ARL6IP4, TSPAN15, PSEN2, KRR1, TAF13, EHF, PRELID1, CBFA2T2, BMP3, SATB2, TBC1D14, SAMD9L, WDR59, ERLIN1, UBFD1, CTNNA2, DSG2, POFUT4, NHSL1, POLR3A, SYT4, TJP2, IL33R, ANKRD31, SLC7A5, CHID1, SLCO4A1, IMMT, YIPF4, SURF6, HOXA6, TSEN15, MARCKSL1, ENPP1, UBE2I, KANK4, ANGPTL1, NLGN1, NANP, RNF214, PSEN1, ARPC3, GON4L, TRPC4AP, ANXA1, TMEM131L, FUT7, DIPK1B, NDST4, RRP15, CHMP4C, ARSI, CIAPIN1, KHDRBS2, ACSL6, CCDC66, ABCB11, IGSF11, TAGLN3, MEOX2, WDSUB1, SNX22, TMEM63B, DEF6, SMYD1, FGFBP2, CSTF3, NHS, AP3S1, SEC61A2, DNMBP, ZNF277, NOL8, TSPAN7, CBLL1, SUSD2, HMMR, PAOX, CAMKK2, HAT1, ALKBH2, CREB3L2, GSDMA, PARD3, DAZAP1, KLHL41, ZNF407, LRP8, NOS2, LAMA4, HAS2, QTMAN, GRM7, TLR5, LGR5, WDR25, UBAC1, RAF1, SHROOM3, FAM76A, NEFH, PLOD1, WDR81, COG7, AFAP1L1, NFASC, CCDC59, UNG, DPP9
